Paper: PMC8160294
Gene lists read by software from the paper's tables and supplementary files (Rummagene). Names were converted to human gene symbols, whatever the organism studied; row order is not kept.

Column: Table_2.xlsx-CNVs_and_SNVs-Unnamed_1
Caption: was the most frequent mode in “C > T” SNV ( Figure 2A and **Supplementary Table 2**)  Click here for additional data file
Genes (49): SOX2 RICTOR RAF1 RAC1 NFKBIA RAD54L RB1 VHL MPL BRCA2 CDKN2B FGF4 FGF3 FAS NR4A3 ABL2 APEX1 FGF10 TNFSF11 FANCD2 PIK3C2B TEK MAP3K13 B2M ZNF217 CRBN FRS2 IL7R ASXL1 TERT FGF19 MDM4 AXIN1 SDHC FOXO1 ERBB2 PIK3CA MYCL TIE1 BCL2L1 SPTA1 WT1 SDHA AURKA CCND1 CDKN2A MUTYH BCL6 KLHL6

Column: Table_2.xlsx-CNVs_and_SNVs-Unnamed_5
Caption: was the most frequent mode in “C > T” SNV ( Figure 2A and **Supplementary Table 2**)  Click here for additional data file
Genes (184): MDM2 PIK3R2 LRP2 ABCG2 PALB2 TNFSF13B TET1 PRKDC BCORL1 RXRA FLT3 DPYD RHOA ASXL1 FGF6 CASP8 CD79B TAF1 PPP2R1A KDM6A IDH1 NOTCH4 SDHD RAF1 ADGRA2 COL1A1 AKT1 GABRA6 MTOR SRMS PIK3C2B CSF1R PAX5 STAT4 NFKBIA IDH2 LCK IKBKE FLT1 SMARCB1 EPHA2 NOTCH2 RBM10 MED12 FGFR4 TET2 PRKCI GRB7 BRAF AURKB MAP4K5 STAG2 ARID1B ATR ETV1 ERBB4 NF1 KMT2D EP300 BRIP1 TP63 FGF3 GNAQ LYN BMPR1A SETD2 SRC SMARCD1 ZNF750 CREBBP EPHA7 PMS2 CCND2 CHD4 LRP1B ABL1 CTCF NUP93 SRSF2 NR4A3 ATM RANBP2 ACVR1B CDKN2A ROS1 CDKN1A SMAD3 BRD4 TEK ATRX NOTCH1 MYC NOTCH3 JAK2 DOT1L FRS2 PTEN CDK12 CFTR TP53 HCK PTK6 CDK8 CHEK2 KAT6A KDM5B TSC2 ERBB2 BAP1 TET3 CCND1 MAP2K2 TSC1 NCOR1 KRAS CIC NEK11 TERT GATA1 APC EGFR AXIN1 DICER1 CARD11 PIK3CA ARID2 EPHB1 GNA13 ARID1A AKT2 FGFR1 NF2 PREX2 BTK UGT1A1 PAK3 SETBP1 NPM1 GLI1 GLI3 TGFBR1 FANCC FBXW7 MYCL WT1 CDC73 CYLD BCL2L11 PBRM1 CHD2 BCL2 SLCO1B1 FANCE KEL IRF2 ERBB3 KDM5C PARP4 NRG3 NSD1 BRCA2 SF3B1 GLI2 U2AF1 KMT2C BLM CSF1 PLCG2 MET USP6 ZNF703 AXIN2 PTCH1 FAT1 DDR1 HRAS FAM135B FGFR3 RB1 ALK FAT4 MAGI2 KMT2A MSH6

Column: Table_1.xlsx-genomic_alterations_information-Gene
Caption: 1 . The overall sequencing data of the 22 BUC patients were listed in **Supplementary Table 1**  Click here for additional data file
Genes (223): CCND2 HRAS TERT NCOR1 AKT2 FAS KMT2A ARID1A MYC BLM ATRX KMT2D UGT1A1 PBRM1 RBM10 EP300 TET1 TET2 SF3B1 EGFR PIK3R2 FLT1 KDM6A IKBKE ROS1 GLI2 RAF1 NOTCH2 RHOA FGF6 EPHA7 SRSF2 KRAS NR4A3 FAT4 MDM2 DICER1 CTCF SMARCD1 GLI3 FAM135B DDR2 SDHC ABL2 BCL2L11 SPEN ARID2 MAP3K13 TIE1 SDHD CDK12 IDH2 CYLD MAGI2 GATA3 ARID1B NF2 BAP1 RB1 MED12 BRCA2 ASXL1 SLCO1B1 CRBN ZNF750 RXRA TNFSF11 BCL2L1 NOTCH3 EPHB1 NPM1 TSC1 SMAD3 CSF1 GLI1 COL1A1 PPP2R1A LRP2 FRS2 BRAF FGF10 PAX5 AKT1 ERBB2 SMARCB1 LYN STAG2 CDC73 LRP1B GNA13 BRIP1 KMT2C DDR1 CHD4 TSC2 ABL1 FGF19 PMS2 FGF3 GRB7 KAT6A MSH6 PTCH1 SRC EWSR1 NRG3 TGFBR1 KDM5B ABCG2 PAK3 TP53 TET3 ERBB3 GATA1 AXIN1 FAT1 PLCG2 HCK SOX2 CREBBP NOTCH1 LCK DPYD ACVR1B FGFR1 CARD11 KLHL6 ATR ZNF703 PIK3CA CSF1R MYCL PTK6 CDKN2A BCORL1 MET ETV1 NOTCH4 BRD4 SMARCA4 SPTA1 CCND1 NSD1 SPINK1 TEK WT1 SRMS USP6 PARP4 MAP4K5 RANBP2 GABRA6 CHD2 FANCC FGFR3 RAD51D TBX3 RAD54L FGFR4 AXIN2 IL7R AURKB SETD2 ZNF217 ATM ADGRA2 PREX2 MTOR PRKDC MPL FANCD2 AURKA NF1 TAF1 BMPR1A APC JAK2 MUTYH ERBB4 KEL RAC1 APEX1 CFTR B2M MAP2K2 PALB2 NEK11 BRCA1 IDH1 FGF4 NFKBIA PIK3C2B CIC CDK8 EPHA2 PTEN DOT1L BCL2 FANCE KDM5C TNFSF13B MDM4 PRKCI CD79B SDHA TP63 RICTOR STAT4 NUP93 BTK VHL FLT3 FOXO1 GNAQ U2AF1 CDKN1A CASP8 CHEK2 SETBP1 ALK IRF2 CDKN2B FBXW7

Column: Table_1.xlsx-genomic_alterations_information-Rearrangement_Information
Caption: 1 . The overall sequencing data of the 22 BUC patients were listed in **Supplementary Table 1**  Click here for additional data file
Genes (6): MAP4K5 TBX3 EWSR1 RUNDC1 SPEN SMARCA4

Column: Table_1.xlsx-genomic_alterations_information-Unnamed_21
Caption: 1 . The overall sequencing data of the 22 BUC patients were listed in **Supplementary Table 1**  Click here for additional data file
Genes (5): KANK2 DGKZ SLC5A4 BRCA1 ARHGEF19
